Paper: PMC3932014
Gene lists read by software from the paper's tables and supplementary files (Rummagene). Names were converted to human gene symbols, whatever the organism studied; row order is not kept.

Column: 2050-6511-15-5-S5.xlsx-Appendix_all_regulated_upstream-Upstream_Regulator
Caption: (Thomson Reuters). For details about observation/prediction state, see Additional files 2, 3, 4 and **5**  Additional file 5All upstream regulators identified in pathway analysis in IPA®. This file contains the complete result from the prediction analysis of the expression patterns seen in the nine data sets, one from each chemical reactivity group studied. The upstream regulators were predicted from the pattern of up or down regulated target molecules. Significance of finding is given as z-scores for each upstream regulator and an attached predicted activation status shows if the molecule is predicted to be up or down regulated. Molecules measured on the microarrays (observed) are recognized by a value in the fold change column  Click here for file
Genes (1130): AATF, ABCB7, ABCC1, ABL1, ACO1, ACTL6A, ACTN4, ACVR1C, ACVRL1, ADA, ADGRL2, ADORA2B, ADRB3, ADTRP, AEN, AFF4, AFP, AGA, AGER, AGT, AGTR2, AHR, AICDA, AIMP1, AKR1B1, AKT1, AKT2, ALK, ALOX15, ALOX5, AMD1, AMH, ANG, ANGPT1, ANGPT2, ANKS1A, ANP32A, ANPEP, ANXA1, ANXA2, ANXA5, AP1M1, AP2A2, AP2M1, AP2S1, AP3B1, APAF1, APBA1, APBB1, APBB3, APCS, APH1A, APLN, APOA1, APP, AR, ARF1, ARHGEF11, ARHGEF17, ARID1A, ARNT, ARRDC3, ARTN, ASF1A, ATF1, ATF3, ATF4, ATF6, ATG16L1, ATG5, ATG7, ATIC, ATM, ATP2A1, ATP8A2, ATR, ATXN2, ATXN3, AURKAIP1, AVP, AZGP1, BACH1, BAG1, BAG3, BANP, BARD1, BAX, BBC3, BCAP31, BCAS2, BCL11A, BCL2, BCL2A1, BCL3, BCL6, BDNF, BECN1, BGN, BHLHA15, BIRC2, BIRC5, BLVRA, BMAL1, BMI1, BMP10, BMP2, BMP4, BMP6, BMP7, BMPR2, BRAF, BRCA1, BRCA2, BRD2, BRD4, BRD7, BRD8, BTG1, BTG2, BTK, BTRC, C3, C3AR1, C5, CA4, CALCOCO2, CAMK2N2, CAMKK2, CAMP, CANX, CARTPT, CASD1, CASP3, CASR, CAT, CAVIN1, CBFB, CBS, CBX3, CBX5, CCDC80, CCK, CCL2, CCL5, CCN1, CCN2, CCN5, CCNA2, CCNC, CCND1, CCND2, CCNE1, CCNK, CCNL2, CCNT1, CCR4, CCR9, CD14, CD163, CD177, CD2, CD28, CD36, CD4, CD40, CD40LG, CD44, CD80, CDC14B, CDC23, CDC27, CDC45, CDC73, CDCA4, CDH2, CDK1, CDK12, CDK2, CDK2AP1, CDK3, CDK4, CDK5, CDK6, CDK9, CDKN1A, CDKN1B, CDKN1C, CDKN2A, CDKN2B, CDON, CEBPA, CEBPD, CEBPE, CELF1, CFLAR, CFTR, CHCHD6, CHD5, CHEK1, CHEK2, CHFR, CHI3L1, CHMP3, CHRM1, CHRM2, CHRM3, CHUK, CIITA, CINP, CIP2A, CIRBP, CKS1B, CKS2, CLCA2, CLDN7, CLTC, COL10A1, COL18A1, COL1A1, COL4A2, COPS5, CR2, CREB3L2, CREBBP, CRH, CRP, CRTC1, CRTC2, CSDE1, CSE1L, CSF1, CSF1R, CSF2, CSF3, CSF3R, CTNNB1, CTSB, CTSC, CTSG, CUL1, CUL4A, CUL4B, CUX1, CX3CL1, CXCL1, CXCL12, CXCL8, CXCR1, CXCR4, CYBA, CYFIP2, CYP1B1, CYP2E1, CYP3A4, DAB2, DACH1, DAXX, DCLK1, DCN, DDB2, DDIT3, DDR1, DDX17, DDX5, DIABLO, DICER1, DIRAS3, DLK1, DMAP1, DNAH8, DNAJB4, DNM2, DNMT1, DNMT3B, DPP3, DPP4, DR1, DRAM1, DRAP1, DRD1, DROSHA, DVL3, E2F1, E2F2, E2F3, E2F4, E2F5, E2F6, E4F1, EBI3, EDN1, EDNRA, EEF1A1, EEF1A2, EGF, EGFR, EGR1, EGR4, EIF2AK1, EIF2AK2, EIF2B3, EIF2S1, EIF3A, EIF3E, EIF4E, EIF5A, ELANE, ELAVL1, ELF4, ELK3, ENO1, ENTPD1, EP300, EP400, EPAS1, EPO, EPOR, ERBB2, ERBB3, ERBIN, ERF, ERG, ERN1, ERVW-1, ESR1, ESR2, ESRRA, ESX1, ETHE1, ETS1, ETS2, ETV5, EZH2, EZR, F10, F2, F2R, F2RL1, F3, F7, FABP1, FADD, FANCA, FANCC, FAS, FASLG, FASN, FBXO44, FBXW7, FCGR1A, FDPS, FES, FGF1, FGF10, FGF19, FGF2, FGF4, FGF7, FGF9, FGFR2, FGFR3, FH, FHIT, FLI1, FLT1, FLT3, FN1, FOS, FOSB, FOSL1, FOSL2, FOXK2, FOXL2, FOXM1, FOXO1, FOXO3, FOXO4, FOXP3, FSTL3, FTMT, FUBP1, FUT4, FZR1, GABPA, GABPB1, GADD45A, GADD45G, GAPDH, GAST, GATA2, GCG, GDF15, GDF2, GFAP, GFI1, GFI1B, GGA1, GGA3, GGN, GGT7, GH1, GHRH, GHRHR, GJA1, GLI1, GLI2, GMNN, GNAT1, GNE, GNL3L, GOPC, GPBP1, GPC1, GPC3, GPER1, GPR132, GPR34, GPX1, GRN, GRP, GSK3B, GSTM1, GSTP1, GTF2B, GTF2E2, GTF2I, HABP2, HAVCR2, HBEGF, HBP1, HCK, HDAC1, HDAC2, HDAC3, HDAC5, HDLBP, HERC2, HEY1, HFE, HGF, HIF1A, HINFP, HINT1, HIVEP2, HMGB1, HMGN5, HMOX1, HNF1A, HNF4A, HNRNPA1, HNRNPK, HOXA10, HOXA5, HOXA9, HOXB13, HOXC6, HOXD10, HOXD3, HRAS, HRG, HSF1, HSF4, HSP90AA1, HSP90AB1, HSP90B1, HSPA5, HSPB2, HSPB3, HSPB6, HSPB8, HTATIP2, ICAM1, ID1, ID2, ID3, ID4, IFI16, IFI30, IFNA2, IFNB1, IFNE, IFNL1, IFNL2, IFNLR1, IGF1, IGF2BP1, IGFBP2, IGFBP3, IGFBP5, IK, IKBKB, IKZF3, IL10, IL10RA, IL11, IL13, IL15, IL17A, IL1A, IL1B, IL1RN, IL2, IL24, IL26, IL27, IL2RB, IL3, IL31, IL37, IL4R, IL5, IL6, IL6R, IL7, ING1, ING5, INHBA, INSR, IPPK, IREB2, IRF1, IRF2, IRF3, IRF4, IRF6, IRF7, IRF8, ISG15, ITGA3, ITGA4, ITGA5, ITGAL, ITGAV, ITGB1, ITGB2, ITGB3, ITGB4, JAK1, JAK2, JMJD6, JUN, JUNB, JUND, JUP, KAT5, KCTD11, KDELR1, KDM3A, KDM5A, KDM5B, KDR, KEAP1, KHDRBS1, KIF26B, KIFAP3, KIT, KITLG, KLB, KLF1, KLF16, KLF2, KLF4, KLF5, KLK4, KLK5, KMT2A, KRAS, KRT19, KSR2, LAT2, LBP, LCK, LCMT1, LCN2, LDB1, LEF1, LEP, LGALS1, LGALS2, LGALS3, LGALS9, LIF, LILRB4, LIMK1, LIN28A, LIN9, LMO2, LPA, LPIN1, LPL, LRPAP1, LRRC4, LSM1, LSM10, LTF, LUM, LYN, MACROH2A1, MAD2L1, MAD2L2, MAFK, MAGED1, MAP2K1, MAP2K2, MAP2K3, MAP2K6, MAP2K7, MAP3K1, MAP3K11, MAP3K5, MAPK1, MAPK13, MAPK14, MAPK3, MAPK8, MAPKAPK2, MAPT, MARCO, MAVS, MAX, MAZ, MBD1, MBD2, MCL1, MCM3, MCM4, MCPH1, MDM2, MDM4, MED1, MED26, MEF2A, MEIS1, MELK, MEOX2, MEP1A, MIF, MITF, MKNK1, MLXIPL, MORF4L1, MORF4L2, MRE11, MS4A1, MS4A2, MST1, MSTN, MT3, MTA1, MTA2, MTDH, MTG1, MTOR, MUC1, MUC16, MXD1, MXD3, MXD4, MXI1, MYB, MYBL1, MYBL2, MYC, MYCBP, MYCL, MYCN, MYD88, MYF6, MYOD1, N4BP2L2, NAA15, NAA30, NCOA1, NCOA3, NDUFA13, NEDD9, NELFE, NEU2, NF2, NFATC2, NFE2L1, NFE2L2, NFKB1, NFKB2, NFKBIA, NFKBIB, NFKBIE, NFYA, NFYB, NFYC, NGF, NGFR, NKX2-3, NLRC4, NME1, NME2, NME3, NOC2L, NOD1, NOD2, NODAL, NOS2, NOS3, NOTCH1, NOX1, NOX4, NPAT, NPM1, NPS, NR1D1, NR3C1, NRIP1, NSD3, NTRK1, NTRK2, NUCB2, NUCLEOLIN, NUMB, NUP107, OGA, OLR1, ONECUT1, OPRL1, ORC2, ORC4, ORMDL3, OSCAR, OSGIN1, OSM, OTUD7B, OXSR1, PA2G4, PADI4, PAF1, PAK1, PARP9, PAWR, PAX8, PBRM1, PBX1, PBX2, PCBP1, PCBP2, PCGF2, PCM1, PCNA, PDCD4, PDE1A, PDGFRB, PDLIM7, PDPK1, PEBP1, PECAM1, PELI2, PF4, PFKFB3, PGF, PGK1, PGR, PHB1, PHLDA2, PIAS1, PIGA, PIK3CA, PIK3R1, PIM1, PIN1, PKN1, PKNOX1, PLA2G10, PLA2G1B, PLAGL1, PLAU, PLAUR, PLCG1, PLG, PLIN3, PLK1, PML, PNN, PNPT1, POFUT1, POLD4, POLDIP2, POLR2A, POU2AF1, POU2F1, POU2F2, POU4F2, POU5F1, PPARA, PPARD, PPARG, PPARGC1A, PPIG, PPP1R13B, PPP1R15A, PPP1R3A, PPP2CB, PPP2R2A, PPP2R5B, PPP5C, PRB2, PRDM1, PRDM16, PRDX2, PRG3, PRKAA2, PRKCA, PRKCB, PRKCD, PRKCE, PRKCH, PRKCZ, PRKD1, PRKG1, PRKG2, PRKRA, PRL, PRLR, PRNP, PROC, PROK2, PRR13, PRTN3, PSAP, PSEN2, PSENEN, PSMD10, PTEN, PTGES, PTGS2, PTH1R, PTK2, PTPRC, PTTG1, PTX3, PUF60, PURA, PYHIN1, RAB27B, RAB7B, RAB9A, RAC2, RACK1, RAD21, RAD50, RAD9A, RAF1, RALA, RAMAC, RAMP3, RAP1GAP, RARB, RASA1, RASSF1, RASSF3, RB1, RB1CC1, RBCK1, RBL1, RBL2, RBM5, RBMS3, RBX1, RCAN1, RDH11, REL, RELA, RELB, RET, RFFL, RFX2, RFX3, RFX5, RFXAP, RGS6, RHO, RHOA, RHOB, RHOC, RHOH, RILP, RNASEL, RND3, RNF144B, RNF187, RNF34, RPA2, RPL21, RPS20, RPS6KA2, RPS6KB1, RTKN, RUNX1, RUVBL1, RUVBL2, RXRA, RYBP, S100A11, S100A4, S100A6, S100A8, S100A9, S100B, SAA1, SALL2, SATB1, SBDS, SCARB1, SCO2, SCUBE3, SDC2, SELE, SELP, SELPLG, SERPINA1, SERPINB2, SERPINB5, SERPINC1, SERPINF1, SERTAD1, SFTPA1, SFTPC, SGK1, SH3KBP1, SHC1, SHOX, SIN3A, SIN3B, SIRT1, SKI, SKIL, SLC1A2, SLC29A1, SLC5A8, SLPI, SMAD2, SMAD3, SMAD4, SMAD5, SMAD6, SMAD7, SMARCA2, SMARCA4, SMARCAL1, SMARCB1, SMARCC2, SMARCE1, SMC3, SMOC2, SNAI2, SNAPC5, SNCA, SOAT1, SOCS1, SOD2, SORL1, SOX11, SP1, SP100, SP2, SP3, SP4, SPAG9, SPHK1, SPI1, SPIB, SPIC, SPRED2, SPTAN1, SREBF1, SREBF2, SRF, SRSF9, SSRP1, SSTR2, STAM2, STAT1, STAT2, STAT3, STAT4, STAT5A, STAT6, STK11, STK17A, STK4, STMN1, STUB1, SUB1, SUPT16H, SUV39H1, SUZ12, SYF2, SYVN1, TAB2, TAC1, TAF1, TAF6, TAL1, TANK, TAPBP, TARBP2, TARDBP, TASP1, TAX1BP3, TBP, TBX5, TCF12, TCF3, TCF4, TCL1A, TERT, TFAP2A, TFAP2B, TFCP2, TFDP1, TFDP2, TFEB, TFPI, TFRC, TG, TGFA, TGFB1, TGFB2, TGFB3, TGFBR2, TGFBR3, TGM2, THBS1, THPO, TIAM2, TICAM1, TIMP3, TIMP4, TLR2, TLR4, TLR7, TLR8, TLX1, TMBIM1, TMBIM6, TNC, TNF, TNFRSF10A, TNFRSF13B, TNFRSF17, TNFRSF18, TNFRSF1A, TNFRSF4, TNFRSF6B, TNFRSF8, TNFSF10, TNFSF11, TNFSF12, TNFSF13, TNFSF13B, TNFSF14, TNFSF8, TOB1, TOP2A, TOPBP1, TP53BP2, TP53INP1, TP63, TP73, TRA2B, TRADD, TRAF2, TRAF3, TRAF6, TRAT1, TREM1, TREX1, TRIB3, TRIM63, TRPC6, TRPM2, TRRAP, TSG101, TSLP, TTC5, TUBB3, TXN, TXNIP, TXNRD1, TYMP, TYMS, TYROBP, UBB, UBE3A, UBN1, UBR2, UCN2, UGCG, UPF2, USP11, USP22, USP7, UXT, VAMP7, VEGFA, VHL, VIP, VTN, WNT2, WSB1, WT1, WWTR1, XAF1, XIAP, XPO5, XRCC1, YBX1, YEATS4, YWHAQ, YY1, ZBTB10, ZBTB14, ZBTB16, ZBTB17, ZBTB7A, ZFYVE16, ZNF140, ZNF148, ZNF217, ZNF300, ZNF512B, ZNF91, ZSCAN1
